Paper: PMC12096787 (part 2 of 2)
Source: Rummagene, which extracts columns of genes from supplementary tables. Genes are given as human symbols even where the study used another organism, and not in the table's order.

Column: 13073_2025_1477_MOESM5_ESM.xlsx-Targetable_ClinVar_variants-Gene_EnsemblID
Genes (2287): KLHL7, CRPPA, BMP1, ESCO2, SCO1, FAM111A, KCNC1, GDPD4, B3GAT3, ALDH3A2, TBC1D24, PORCN, PDGFRB, HIKESHI, SAMD9L, MAB21L1, PTPN23, LYL1, FOXP3, ARL6, SDF4, UBE3B, TAS1R3, SHANK3, KCNA2, ATG5, FMR1, SARM1, SDHA, TUBA1A, TRMT10C, GPC4, SP7, LRPPRC, ABCD1, CEP57, PTCH2, TMEM260, EED, WDR73, DIS3L2, PIGN, ATAD3A, ARHGEF9, OXR1, GDF11, RPS6KA3, PIGO, MTHFS, DYNC2I2, WDR26, CDC45, GALNT2, GNS, HNMT, ERGIC1, SRPRA, ATP1A2, RBM10, KIF4A, KANK2, EGF, NDUFA8, PEX10, BMPR1B, FREM1, MAP4K1, HSD17B4, PPM1D, NACC1, ETFB, GSX2, FAT4, EOGT, DPF2, PYURF, PIGW, LRRC32, GLIS3, SMC3, SAR1B, FXYD2, SH3TC2, THAP7, HRAS, MSL3, YAP1, TAF2, NCAPD3, RNASEH2A, DMD, RARS2, NDUFA12, NKAP, TOE1, MARS2, CHD1, GLRA1, CASQ2, CACNA1C, TG, WDFY3, B9D1, B3GLCT, GNB1, CLCN4, H4C3, WASF1, EGR2, TANGO2, DDC, TAFAZZIN, ABCC8, ABCD4, ISCA1, MRTO4, DIXDC1, SLC25A19, ADAR, SERAC1, SNAP25, CNKSR2, TRIM32, HERC1, TUBB3, CYB5D1, PDE6D, NTRK1, VRK1, COLEC11, STX1B, PLCD4, EIF5A, PSMB4, PRAF2, NUP107, RBBP8, ZNF148, TCF4, SLC5A6, CPT2, SLC25A46, SCYL1, GABBR2, COL1A1, SGCE, LAGE3, CLN6, SOD1, CACNA1E, COL6A1, IBA57, CPAP, NRAS, PCDH19, SLC6A3, NICN1, CDCA7, PI4KA, SLC26A1, TH, HYCC1, KCNMA1, FANCG, SATB2, ARHGEF39, KARS1, NDUFA10, C12orf57, NFASC, RNPC3, ATP7A, CLCN2, CHD2, EMG1, OXA1L, PIK3CA, PCNA, HGSNAT, CHD4, CHRNE, LIPT1, TK2, CTNS, INPP5K, POLRMT, DLD, FITM2, CASK, IFIH1, MICOS13, TINF2, NARS1, CFAP119, PHF6, CNOT3, CLCNKA, LZTR1, GJA1, CTXN2, MLC1, COL6A2, NEMF, SGCG, FNIP1, GPT2, RBPJ, BRME1, PTF1A, RRAS2, SLC5A5, FOXP1, PBX1, ARCN1, SATB1, RPL36A, DUS4L, TENM3, COQ4, PUS1, B3GALNT2, STAG1, SYN1, IL1RN, TRIT1, CNTNAP1, POLR3B, HADHA, DBT, PODNL1, COA6, LARS2, CEP135, SLC18A2, KRIT1, ADGRG1, CREBBP, CHD7, ATIC, CLDN16, KCNJ6, TUBGCP2, ERCC6L2, IQSEC1, CIT, KNL1, TP53BP1, SF3B2, AGO2, GABRA1, KIF11, GCNA, ETFA, HACE1, DLX3, CAPN15, GABRA5, PIGK, CLCNKB, PPME1, PDSS2, TERT, SLC12A1, EXT2, MYCN, NR4A2, SUFU, SMARCD2, TENT5A, PEX19, AR, GRID2, NDUFB10, MECR, PPP1CB, TRAPPC6B, MMP21, KCNN2, MFSD2A, HNRNPK, TXN2, FANCL, ABL1, TNNT1, SPTAN1, PRMT7, TNRC6B, EIF2AK3, SMC1A, FBXO31, COASY, EXOSC9, NDUFC2, FAM149B1, IFT74, SNAP29, TSC2, MLYCD, BBS2, CHMP1A, LIPT2, GNE, TAF1, MPZ, CCND2, DCX, ALG2, ACER3, PDCD10, MKKS, IFT81, ARID1B, PLP1, SKIC3, WNT3, COQ8A, TRPV6, ATR, FAM50A, COXFA4, FANCI, SARS2, COG5, CDK6, PUS7, SETD1A, MGME1, GAN, MDH2, NANS, RIT1, GATM, MAB21L2, OTX2, PTPRQ, AARS2, SCAPER, ETFRF1, POLK, TNPO3, MTPAP, TIMM8A, DDX3X, MOCS1, IREB2, CHRND, FRAS1, IGBP1, SLC25A4, GLS, MED13, ARSL, BSND, FOXP2, NUP37, INTU, PACS2, GMNN, KCNT2, STIL, SYT2, LYRM7, UMPS, LAMB1, PIBF1, UBE4A, PATL2, COG1, HOXB1, ISCA2, TRAIP, BSCL2, CYFIP2, EARS2, ARSA, COX16, C1QBP, LARP7, STIM1, CSNK1E, CEP83, CACNG2, NAPB, ATP5MC3, BCS1L, GRIA2, QDPR, ATP13A2, FARS2, ACTA2, SCN1A, TRMT10A, NAGA, CA8, DLG3, AGK, SLC39A8, UNC45B, PRR14L, CLPB, NRROS, EIF2B4, PQBP1, PIGP, YARS2, PIEZO1, ARTN, STUB1, UNC45A, PACS1, WNT4, TBCD, C9orf72, HBP1, AP1S1, SOX6, PCDH15, CTCF, RAC1, OBSL1, COPS5, IKBKG, EXOSC4, RSRC1, COG7, MAP1B, INPP5E, PIGT, HELLS, ATN1, TRRAP, INSR, BRCA1, HCN1, KCND3, KIRREL3, ARL13B, SQSTM1, SMS, GABRB2, PGM1, HSPD1, ARHGAP35, SLC25A42, MTFMT, KDM1A, ALG13, QARS1, CHRNA4, FKRP, ST3GAL5, POMK, NDUFA11, SLC17A5, LETM1, METTL23, BIVM, TACO1, TSC1, CDC42BPB, PIGA, JARID2, NDUFS6, CPSF7, CDK19, NRXN1, HOXA1, GLE1, CCDC24, SMARCD1, AARS1, SOX9, MINPP1, EEF1AKMT3, LRP2, STAMBP, KIAA0586, SMARCB1, PPP3CA, NDUFS8, HDDC3, ATP6AP2, WT1, NAGLU, TIMM50, APOF, NEK1, PNP, SLC35A2, PPP2R1A, EIF3F, WARS2, ALMS1, SLC39A13, NF1, SEMA3E, SEPSECS, TUFM, GCH1, TUBB, QRSL1, TRMT1, KATNIP, DOCK8, SLC5A7, NEUROD2, FGFR1, EPRS1, TKFC, GRIA3, MN1, GLB1, TNR, AASS, DOCK6, CTNNA2, HDAC8, VMA12, MAN2B1, EDC3, TOR1AIP1, OGT, DHPS, FBN1, NSUN2, CFL2, FOXF1, TAB2, ZNF711, SCN8A, ATRIP, TTC19, SETD2, GNPAT, SUZ12, GDF1, MSMO1, BCKDHA, GNPTG, TNNI3, HNRNPH2, SAMHD1, MYRF, BRWD3, RPS23, TNFRSF6B, CTDP1, RBL2, ARID2, EVI2B, JAM2, CLCN6, SLC19A3, NAA20, B4GALT7, TBCK, ZMYM2, MTMR2, MANBA, ABHD16A, TSPAN7, BLTP1, PCYT2, FTSJ1, KATNB1, SIM2, NSDHL, DARS1, PDE10A, RERE, BRAT1, RAB18, GJB1, CCPG1, GMPPA, PTCHD1, MRPS12, RINT1, CNOT2, TGFB3, LMNB1, QRICH1, THRA, NDUFB3, HLCS, BICD2, CACNA1H, POGZ, MTOR, CDK8, GK, HNRNPU, RPGRIP1, PRKRA, RAD50, LINGO1, TWIST1, GARS1, USP7, FERRY3, AHDC1, IPO8, CHRNA1, SASS6, CHSY1, TMEM138, GPI, CAMK2A, GCDH, EBF3, ADAMTS2, FBXO11, MICU1, SFXN4, DUOX2, PEX7, ITCH, IER3IP1, ALG12, DHX16, EP300, RHOBTB2, XRCC4, RNF170, BCL11B, ERCC2, IFT27, ATP5F1D, SH3PXD2B, MRPL2, EPM2A, DPM1, POFUT1, TMEM204, AVIL, GNPTAB, IGF1, ATP2A2, VPS45, RARB, THRB, RALGAPB, CHD8, SOX11, CDT1, METTL5, KCNQ2, CDC42, B4GAT1, SCN3A, SUMF1, BLM, COL27A1, DDOST, MAP3K20, CTNNB1, PROC, WDR62, DDX6, ALG1, SC5D, COX20, D2HGDH, THAP1, BIN1, FAM76B, CCDC32, AFG2B, PGAP1, TMEM120A, CNTNAP2, ETHE1, EXOSC8, ETFDH, DLL4, DYNLT2, LONP1, SIN3A, LARS1, HUWE1, TUBB4A, SOX2, ACBD5, PUM1, CLN3, ADPRS, CDH11, VPS41, MAPK1, SPEN, ACADM, KIAA0753, MAP3K19, SYT14, PEX5, CYB5R3, STAC3, PRKD1, LTBP1, MCEE, CACNA2D2, TRAK1, CCBE1, FH, CSF1R, TMX2, LMNB2, DYNC1H1, CLTC, NKX6-2, HESX1, NLGN4X, CPLX1, SYP, GAMT, RLBP1, MAT1A, MAGEL2, OAT, BRPF1, ADO, PAK3, ENTPD1, TDO2, ENTREP2, TCTN1, EXTL3, NCOA5, DDHD2, HEXA, KCNT1, UGP2, ALB, B4GALNT1, TTI2, HS2ST1, GRIN2A, FBN2, SOS1, PTRH2, CDK13, DALRD3, GPR171, MMACHC, CCDC174, TNPO2, GNB5, TPM3, DHTKD1, TRIM71, TBL3, PPOX, TPRKB, EEF1A2, TAF13, REPS1, SLC1A1, KAT8, USP27X, NDUFAF4, DENND5A, STEEP1, PIEZO2, NUP188, CDK5RAP2, FBXL5, AFF3, KCNK9, AP1B1, PRKAG1, ATP7B, GFPT1, UROC1, ZNF462, LENEP, STXBP1, COL4A2, H3-3B, P3H1, BICRA, RNF13, GLI3, PEX6, ZIC1, SLC1A3, RIMS2, LIAS, PDHX, LIG4, AHSG, FARSA, PEX14, CLCN3, GRIN2B, PPP2R5D, NSD1, P4HTM, MEGF8, KANSL1, SLC16A1, ATP5PO, IGF2, TOR1A, ANO3, PLCB1, CENPF, PRSS12, TP53RK, PHKG2, MED12, TWNK, FOXRED1, WDR83, LDHD, MYO18B, MTO1, PITRM1, TARS2, COA5, IYD, BCAS3, NDUFS3, GORAB, NDUFAF6, FRMD4A, HCFC1, TRAPPC9, ATRX, MOAP1, TRIP12, SLC25A20, OGG1, TPM2, FLVCR2, ASXL1, G6PD, KLHL15, TBX2, AGTPBP1, TMEM70, TMEM53, ASXL3, IRF2BPL, SHOC2, ACY1, CUL7, DNA2, VAMP2, WNT5A, PDHB, HEATR3, ZFYVE26, YY1, SDHB, CNTN2, CEP41, L1CAM, SLC22A5, SMARCA2, GLUL, RAB39B, ATCAY, KMT2B, GPR88, MCM3AP, FLVCR1, FMN2, SH2B3, NEDD4L, NDUFA1, PTEN, RYR2, FGFR2, PCBD1, SRD5A3, IGF1R, GUSB, HNRNPH1, LZTFL1, LYRM4, WLS, NBAS, PTCH1, STX3, CC2D1A, MPI, PLEKHH1, ANO10, EIF2B3, UBR7, TUBB2A, RNASET2, MAPK8IP3, EN1, PTPN11, ATG7, NPC1, SHMT2, WIPI2, KCNK4, RIPK1, KDM6B, NDUFB11, PAFAH1B3, OSGEP, FGFR3, SUPT16H, ASNS, HARS1, CPA6, MAST1, RAPSN, GRIP1, HAX1, KDELR2, CUL4B, PARS2, CSNK2B, NPC2, SLC6A9, FREM2, TPP1, GALT, CDKN1C, TMEM106B, KIF3B, ELOVL4, RCE1, CELF2, XYLT1, PHF21A, ZSWIM6, ALG9, MED13L, SIL1, RAB3GAP1, ATP6AP1, ALDH18A1, ASCC1, DEPDC5, MAN2C1, ACP5, CPSF3, SSR4, IFT57, TFG, NDUFA13, DNMT3B, COL6A3, ATP5F1A, AP3B1, VIPAS39, NT5C2, CFP, PANK2, EFL1, FGF3, VARS1, COG4, CEP85L, PIGG, SOX5, TRIP4, HADH, TDP1, DUOXA2, KLHL40, DAAM2, TMEM231, ADGRG3, EIF3J, MEIS2, CDC40, SMARCC2, ZNF423, CLP1, DLG4, APC2, CPT1A, ACADS, NEU1, DOCK7, GFM1, VPS53, DYNC1I2, CYP2U1, SNRPB, AMT, TAT, MAPKAPK5, VMA22, GART, TPRN, CNNM2, CARS1, PRORP, VPS37A, SPG11, AP3B2, WDR37, CIB2, SDHAF1, COX10, DEAF1, VPS13D, POMT1, COG6, KDM3B, FYCO1, FZD3, LSM11, MMAA, PUS3, GDAP1, FOLR1, HK1, AAAS, JAG2, NEB, DMXL2, PRRG2, DHCR24, HEPACAM, POP1, PCGF2, RARS1, TMEM38B, TAF6, EPHB6, TRNT1, ACTG1, RUSC2, MPDU1, FOXJ1, ALG11, PPP1R15B, UBR1, GLI2, PCNT, WBP11, ATP6V1B2, RCCD1, RAD21, BBS9, SMARCA4, GSPT2, DCAF17, CRBN, PMP22, OCRL, TMEM218, MKRN2, FGD4, DHCR7, RPL26, WRAP53, RPS19, SLC3A1, PIGC, VPS33B, FADS6, TCTN3, MRPS2, CUX1, KCNC3, TRIO, FTCD, KLHDC2, USP18, CIC, ODC1, RUBCN, ALDH5A1, RAB11B, COLGALT1, MYSM1, PCLO, RBM28, SCYL2, NDUFA2, RAI1, PARN, SFI1, GRIK2, SUCLA2, WNT1, XYLT2, HEPHL1, CACNA1D, ANKLE2, POLDIP3, DND1, EXOC7, PLA2G6, ANKH, DYNC2I1, LEMD2, FA2H, HSPB7, CRLF1, TP73, NUTF2, HTRA2, GRM1, IARS2, NCAPG2, ERCC4, EDNRB, CHD3, YARS1, SLC1A2, FRRS1L, HPDL, TRAPPC4, STAG2, RAD51, ZACN, ELP1, DOCK3, GRN, GATB, ALDH6A1, ERCC1, GRIN2C, CHRNB2, LGI1, TDP2, AIFM1, KCNQ5, ATP6V1A, PARPBP, BCAP31, KY, ANAPC7, AIF1L, SCN11A, TRAPPC14, EME2, VGF, EHMT1, EPN2, KIF2A, DNAJC19, SPRED2, PAK1, FLNA, MEGF10, SMARCAL1, ZNF699, GBA2, NDP, ITGA7, PRUNE1, SLC6A19, MAOA, BMPER, HYI, ZBTB32, RNASEH2C, TFAP2A, FRMD7, PHIP, TNIK, ABCB7, COPB1, ITPA, SPAG17, SCN4A, PAM16, PHF1, SMAD2, ROR2, TLK2, ATP2B3, BAP1, UNC119, UNC80, DDX11, ZNHIT3, SLC4A4, WWOX, MRPS22, FAT1, KIF5A, UQCC2, TRIP13, MYO5A, BRIP1, GABRB3, ECHS1, LNPK, NFIB, COL2A1, SCARB2, SGMS2, SHH, RAB23, SUOX, ARID1A, NADK2, TUBB2B, UQCRB, PMS2, AFG3L2, RHOG, AFF4, NAA15, UPF3B, TRAPPC11, WDR45B, ALDH4A1, RPGRIP1L, STT3A, TPP2, ALDH7A1, MMUT, RFT1, SON, ATP8A2, SPEG, NKX2-1, POMT2, POMGNT1, ROGDI, ARFGEF1, MED12L, SPTBN4, PIGV, ASPA, TUBGCP6, PSAT1, KDM5C, CDK10, ZBTB24, HACL1, AP1S2, UBA5, TMEM67, FLAD1, UFC1, THOC2, SLC52A2, TRIM2, SBNO2, NIP7, SLC10A7, RABEP2, ZNF407, NAGS, L2HGDH, CHKB, NADSYN1, TAOK1, KMT5B, SLC25A26, LONP2, DGCR6, STX11, SCRIB, TOGARAM1, VGLL4, TOP3A, NPAT, GRIN2D, TLDC2, CHRNA2, KCNJ10, SLC1A4, ASH1L, EFHC1, RAB3GAP2, STX1A, VPS4A, GLRB, ORC1, PIGL, NCAPD2, COLEC10, NCAPH, GPSM2, OTUD6B, MRPS14, ATP1A3, TMEM187, ARG1, FDXACB1, UCHL1, PPIL1, RMND1, RTEL1, PDF, THAP8, ADAM22, AFG2A, TTC8, CLN8, IDS, RORA, VAC14, PFAS, PIGM, CPS1, LRAT, RPS26, TTC5, MNX1, ZNF526, PCCB, PTDSS1, MARCHF4, SDHD, IL6ST, EIF2B1, RIC1, HPRT1, GABRG2, CYC1, SLC39A14, TP53, EZH2, SLC35C1, ALG3, CD96, AK1, NDUFS7, MGP, SF3B4, MYH9, SOX10, GMPPB, TRMT5, NFU1, GTPBP2, POU4F1, SPRED1, DCC, SIK1, NSD2, RPL36AL, CSNK2A1, DPP7, NOTCH1, PLCB3, PITX3, COX15, KIF1A, PRR12, NME3, KAT6B, FANCB, ALOX12B, PURA, TBX1, PLPP5, FUT8, VPS16, MAF, FGD1, SLC6A17, OCLN, CA2, PGK1, ORC4, KCNQ3, PLAA, NDUFAF1, CTSD, ARMC9, NDUFS4, KIF14, TET2, SLC25A22, GRIN1, CEP290, PAH, ARX, VAX1, INTS2, RALGAPA1, SRPX2, SETD5, AP4B1, BCOR, NAXE, ERCC3, NDST1, PIK3R1, SLC33A1, RLIG1, PGAP2, ZNG1A, CIMIP2B, TMTC3, PSD, C19orf33, KAT6A, OTC, SLC25A1, NPRL3, TBC1D23, CKAP2L, XK, PNPO, TBC1D2B, HERC2, DPYS, CAMK2B, TANC2, MOGS, FANCC, NPRL2, EIF4A3, RAX, DSTYK, SMAD4, NDUFB9, UBTF, FRMPD4, C2CD3, POLG, HIBCH, HTT, MYL1, LMNA, G6PC3, MRPS7, NFKB2, CORO1A, TMEM165, NDUFV1, ST3GAL3, VPS50, RIF1, TAPBPL, LUZP1, CYP27A1, PEX26, CASKIN2, FUCA1, SELENON, PHKG1, SMG9, IQSEC2, KIF5C, BCL11A, VPS13B, GON7, BUB1B, CC2D2A, UQCRC2, MFSD8, TBL1XR1, DDX59, PDCD4, GFER, DNM1, SLC9A6, MSTO1, KDM6A, IFT52, TBCE, VLDLR, PEX12, SLC2A1, PIGF, RNF24, NDUFAF2, GEMIN5, PHGDH, PIGU, GBA1, SLC30A9, SMO, GRM7, ALG14, SMPD4, AUH, TASP1, RNF220, PAFAH1B1, PRPS1, TKT, ACSL4, CCDC88C, EMC4, ERF, TET3, KHDC4, ASPM, ADAT3, CLPP, CACNA1A, NEXMIF, PRDX1, ACTN2, TGFB1, CSPP1, DPM2, GGPS1, FANCE, CBL, PCDH12, PEX13, KMT2A, HMGCS2, NEFL, PAX7, ATP2A1, PRKCG, SOX4, COX14, DLAT, CTSW, CYP3A4, CACNA1B, CDON, MED17, PPP1R21, FAM131C, BBS1, IARS1, CISD2, PRKAR1B, ADAT1, NHLRC2, POU3F3, ACTN3, MID1, ACAD9, CEP63, ABCC9, RAC3, CWC27, MTFR1L, PYCR1, PET100, KRAS, EIF2B2, LAMP2, GLUD1, MCCC1, NR2F1, LAMC3, LARGE1, IVD, MECP2, FLCN, CPNE9, MAP3K7, ARNT2, DYRK1A, TSEN54, RNASEH2B, MED25, PIGS, DAG1, VDR, RET, SMOC1, CA9, MESD, EMC10, CACNA1G, FCSK, UQCC3, JAM3, BBS5, COA8, ALKBH8, YME1L1, SYNGAP1, PRKACB, TFE3, ASL, ARSB, BBS4, DONSON, NHP2, STN1, DARS2, MACF1, FBXL3, COQ9, ATP1A1, PHACTR1, MYO1H, KIDINS220, H4C11, GFAP, TMEM237, PRODH, MPV17, AFF2, SYNJ1, GDI1, NDUFS2, WDR81, ZMYND11, NONO, CEP104, SLC16A2, VMA21, SLC25A15, RXYLT1, ABHD5, LRRK1, COL3A1, BAIAP2L2, PRRT2, WFS1, GLYCTK, PHOX2B, BTD, LRRN4CL, EXOSC3, SELENOI, OMG, CWF19L1, POLR3A, CAMTA1, LGI4, ATM, NTNG2, FUZ, DYM, PLEC, NUDT2, BBS10, IRAK1, DEGS1, CCER2, SOBP, NIPBL, ERCC6, SAMD9, AMPD2, MTHFR, UBE2A, SPG21, BOLA3, KCNK18, DCDC2, PIDD1, SPTBN2, NHLRC1, RAF1, LBR, TXNRD2, ACOX1, SLC25A12, ANKRD17, SLC2A2, FKBP14, MBD5, MPLKIP, MPDZ, KIFBP, SNX27, MAG, SLC52A3, MTR, MTRR, DERL3, SLC6A8, CACNB4, DNM2, GPAA1, NLGN3, HVCN1, TOR1AIP2, IFITM10, AP4S1, TECPR2, POLA1, UQCRFS1, ORC6, PRX, AMER1, ACTA1, GALE, FAH, SYNE1, CRIPT, MPC1, NDUFA9, PRDM13, GFM2, DPYSL5, MRM2, POLR3H, ANKRD49, GAD1, SETBP1, POMGNT2, MAPRE2, HMGCL, LINS1, MMAB, TWIST2, NTRK2, ACTB, ASS1, KMT2E, NHS, CSTB, ABAT, C19orf12, COQ7, DSE, LAS1L, ZMIZ1, ELP2, SPAST, LMAN2L, ZC4H2, DLL1, GOT2, SLC9A7, TMEM94, DNASE1L1, PAX8, ALDH1A3, CEP152, NALCN, NECTIN1, DHFR, TSEN2, NBEA, MRPS34, OPA3, EPB41L1, ACTL6B, HOXA2, ASXL2, CTBP1, SMAD6, SHROOM4, HECW2, SPARC, TMEM222, GLDC, XPO5, BMP4, NDUFA6, PUF60, SPINK5, PCCA, SPOP, TPO, ZNF335, PDHA1, MADD, TAF5, GUF1, ADSL, SRP54, NARS2, AIMP2, CERT1, TSHR, NECAP1, NUP85, FANCA, SGSH, SMARCE1, SEMA6B, AIMP1, APTX, PIGH, COA3, ZNFX1, EPHB4, ADARB1, CCDC22, FKTN, JAG1, AHI1, NIN, RCBTB1, SCO2, CNPY3, PNKP, TRPS1, LMBRD2, ELP4, GM2A, KYNU, ACOX2, KPTN, SZT2, POLR3K, RIMS1, RORB, DDHD1, RALA, GATAD2B, KCNN3, SURF1, PSMG2, P4HB, ECM1, CHAMP1, RELN, IDUA, POLR3GL, CHST14, RAD51C, UTP14C, IFT56, NFIA, CRAT, BTK, NPHP1, SPECC1L, CHST3, HSD17B10, GNAS, CDKL5, EPG5, DNAJC6, WDPCP, EFTUD2, PTS, EXOC2, DHDDS, ADD3, ACO2, PRICKLE2, DTYMK, CEP120, CARS2, TMCO1, SLC35A1, ADNP, TIMM9, PRRX1, SCN1B, CHMP2B, ZNF721, AKT3, HIVEP2, POR, PDSS1, COX6B1, TRAPPC12, AK8, RER1, RMI1, OTUD5, DNM1L, GBE1, TIMM22, EBP, KMT2C, RMP64, ANGPTL8, PET117, STRADA, CRADD, PAX1, LRRC26, SOS2, PIK3R2, DVL3, ACAT1, SMPD1, CTNND1, TCTN2, NR1D1, EXOSC5, COX5A, FANCF, SLC12A6, TARS1, RBMX, PLPBP, RPS28, BBS12, SLC7A7, CYP26B1, CKS1B, ADCY5, TELO2, ASPNAT, BCKDK, MPP1, BPTF, TIMMDC1, THG1L, OGDH, SUCLG1, VPS11, TPK1, SLC25A24, ACADSB, ADK, LOC112694756, SHANK2, GTF2E2, CCDC47, FGF12, KCNA1, TFAM, PARP10, USP9X, LAMA1, KDM4B, RRM1, TNFRSF11B, MEF2C, FIG4, ZBTB11, PNPLA6, PRKDC, CCDC8, ZC3H14, IFT140, KMT2D, CAPN5, CDH2, UBAP1, ASAH1, DNAJC5, PSPH, GOSR2, BRF1, DICER1, PHF8, CLASP1, RANBP2, IL1RAPL1, ARV1, STRA6, DIP2B, SMG8, ALDOC, TMEM216, RHOA, VPS33A, HAAO, DHX30, PDE2A, PPP1R12A, CFAP43, ERCC8, TUBGCP4, MAN1B1, SDCCAG8, NUS1, NXN, ZIC2, CENPE, IKZF4, GTPBP3, GABRA2, RDH11, FTO, SRPK2, STAT2, FZD2, PYCR2, TMEM107, SLC12A5, AP1G1, LOC128092249, TBC1D20, CYP27B1, ANKRD11, PMPCB, LYST, MIPEP, EXOSC2, ZNF292, UAP1L1, STT3B, IDH2, OFD1, MSH6, BRAF, ERMARD, MED27, PIK3C2A, PEPD, B9D2, PGM3, KCNB1, SIK3, FBXW11, SCN2A, TCN2, WDR35, NDUFB8, MORC2, LSS, ARAF, FLNB, YY1AP1, ITPR1, SOX3, THOC6, COL18A1, BCHE, KIF7, POLR2A, NUBPL, MYOD1, TRIM37, HPD, ALX3, NDUFAF3, MKS1, UFM1, MTMR14, H1-4, XPA, AGPS, GNAO1, ALS2, PEX1, PGAP3, OPHN1, KCNJ16, FAR1, GATA6, COPB2, ZBTB20, PSAP, DRC9, CRB2, SLC44A1, GEMIN4, MYO7A, OPA1, ABCA2, SNX17, DENND11, PEX3, TRPM6, NDUFS1, TNFRSF11A, JPT2, TECR, RNF125, GCSH, ZBTB7A, KCTD7, PFKP, UQCRQ, GALC, PEX16, ARRDC1, ACADVL, C2orf69, MED23, SNX14, GNB2, RNF227, YWHAG, DNMT3A, ZEB2, DDB1, PEX2, SIX3, FXR1, FBXO28, ERCC5, PHC1, GJC2, ARF1, ATP6V0A2, FAM20C, IFT54, IRX5, CCDC88A, CASKIN1, KNSTRN, WDR4, ACAD11, TBR1, AP2M1, PIGBOS1, MAP2K1, MRPL3, MOCS2, CFAP418, SPTBN1, BBS7, AP4E1, COL1A2, DCLRE1A, UGDH, DKC1, GALNS, TUBG1, COL12A1, POU1F1, GNAQ, ARHGEF2, PLEKHG2, HMGB3, GTF2H5, MTRFR, PRICKLE1, MAP2K2, ZPR1, NRBP2, PMM2, SLX4, CNOT1, CBS, RTTN, SACS, MRAS, DPM3, SLC45A1, MASP1, SYT1, CDC6, P2RY12, SERPINI1, ATL1, NDUFV2, YRDC, SARS1, COL4A1, PLOD1, GCK, SETD1B, COX4I1, FOXG1, MCM7, KCNH1, EMC1, SBDS, ELAC2, VRK2, SVBP, RRM2B, TSHB, PPP2CA, NUP133, HEXB, CPLANE1, COX7B, IFT172, NDUFAF8, SET, AGA, FDFT1, PNPT1, HMOX1, PKD1, RYR1, EFNB1, LRFN4, CAD, LAMB2, EMX2, EIF2S3, RNF168, RS1, POLR1C, INSRR, TGFBR2, PIGB, HPS6, PIK3CD, SLC6A5, GABRB1, SPR, FCER1G, RPIA, TEN1, OR6B2, PLK4, TUSC3, LMBRD1, WAC, MBOAT7, PEX11B, CTC1, CLCN7, TCF12, LHX3, MCCC2, NFIX, NSUN3, SH2B1, PPT1, FASTKD2, EXOSC1, RTN4IP1, ERLIN1, KCNJ11, MATN3, ZBTB18, NDE1, CSGALNACT1, MRE11, ANAPC1, DDR2, AUTS2, AVPR2, HIPK4, HDAC4, BCORL1, TSEN15, CPE, PCK1, TMEM63A, GRIA4, INTS1, ZNF142, CUX2, PC, NAA10, FBXL4, ERLIN2, GPC3, SEC61A1, PLOD3, SLC35A3, COX8A, MMADHC, SKI, MCPH1, DHX37, EIF2B5, NSF, PAX6, MMP13, CLN5, NMNAT1, PIGQ, EML1, SCUBE3, TGIF1, MFF, TRIP11, SLC9A1, BCKDHB, DCPS, DPP6, CEP55, ALG6, ARFGEF2, DPAGT1, CDK5, CCNK, TMEM88, SLC13A5, SGPL1, CAMKMT, RIN2, TMEM265, OGDHL, DPYD, EDEM3, FDXR, PREPL, PNPLA2, TMT1B, PDE4D, ARHGAP31, DCHS1, AMACR, COA7, AGPAT2, CLDN19, TRIM8, ALG8, MPP4, ZDHHC9, IGBP1C, SLC6A1, UBE3A, PPM1E, LAMA2, WASHC4, MCOLN1, NDUFAF5, EIF2AK2, NGLY1, KLHL41, SLC12A2, CA5A, NFE2L2
